Paper: PMC8215303
Source: Rummagene, which extracts columns of genes from supplementary tables. Genes are given as human symbols even where the study used another organism, and not in the table's order.

Column: mmc6.xlsx-B_AOCS-Gene
Caption: able to alter the chemokine/cytokine profile of our HGSOC malignant cells (Figure S3B and **Tables S5**)  Table S5. Chemokines are released by G164 and AOCS1 spheroids, Related to Figure 4Spheroids of G164 and AOCS1 with or without platelets were set in low adherence plates. Spheroids were then lysed, RNA was extracted and RT-qPCR was carried out to evaluate the chemokine release. Corrected Rq values showing up- and down-regulation of a panel chemokines in G164 and in AOCS1
Genes (32): ACKR3, CCL18, CCL2, CCL20, CCL28, CCL4, CCL5, CCL7, CCR6, CKLF, CMTM2, CMTM3, CMTM4, CXCL1, CXCL10, CXCL11, CXCL12, CXCL14, CXCL2, CXCL3, CXCL5, CXCL6, CXCL8, CXCR6, GPR17, HIF1A, PF4V1, PPBP, SLIT2, TLR2, TNF, TYMP
